Paper: PMC7495487
Source: Rummagene, which extracts columns of genes from supplementary tables. Genes are given as human symbols even where the study used another organism, and not in the table's order.

Column: 41598_2020_Article_71030.nxml--Gene_symbol
Caption: target, and the PPI network was obtained. Cytoscape 3.6.1, showed that the network contained 18**2**  Information on 43 core targetsIL6TNFTP53VEGFAEGFRPTGS2MAPK1CASP3MMP9CCND1HRASHSP90AA1IL2ESR1ICAM1MAPK14PTPRCMMP2STAT1PPARGFGF2KDRCCL5RELAMTORHGFIFNGMPONOS3JAK2TGFB1NR3C1HMOX1AHRACEPDGFRBEGR1TLR7SOD2F2METCCR5ABCB1
Genes (43): ABCB1, ACE, AHR, CASP3, CCL5, CCND1, CCR5, EGFR, EGR1, ESR1, F2, FGF2, HGF, HMOX1, HRAS, HSP90AA1, ICAM1, IFNG, IL2, IL6, JAK2, KDR, MAPK1, MAPK14, MET, MMP2, MMP9, MPO, MTOR, NOS3, NR3C1, PDGFRB, PPARG, PTGS2, PTPRC, RELA, SOD2, STAT1, TGFB1, TLR7, TNF, TP53, VEGFA

Column: 41598_2020_71030_MOESM2_ESM.xlsx-Sheet1-NR1A1
Caption: integrating the data obtained from TCMSP, SEA, STITCH, STP, and PM databases (Supplementary Table **S1**)  Supplementary Table 1
Genes (810): ABCC1, ABCD2, ABCG5, ABCG8, ABHD6, ABL1, ABO, ACACB, ACADM, ACAT1, ACE2, ACHE, ACIN1, ACSL4, ACTN2, ACVR2A, ADA, ADAM17, ADAM9, ADCY6, ADH1B, ADH1C, ADH5, ADIPOQ, ADK, ADORA1, ADORA2A, ADORA2B, ADRA1A, ADRA1B, ADRA1D, ADRA2B, ADRA2C, ADRB2, AGER, AGT, AGTR1, AGTR2, AGTRAP, AHCY, AHCYL1, AIF1, AK1, AKR1B1, AKR1C1, AKR1C2, AKR1C3, AKT1, AKT2, ALDH1A1, ALDH1A2, ALDH1B1, ALDH2, ALDH3A1, ALDOA, ALK, ALKBH3, ALOX12, ALOX15, ALOX15B, ALPL, AMD1, AMELX, AMY1A, AMY1B, AMY1C, AMY2A, ANAPC2, ANG, ANXA5, APCS, APH1A, APH1B, APOA2, APP, APRT, AQP2, AR, AREG, ARF4, ARG1, ARHGAP1, ARL5A, ARL5B, ARNT, ARRB1, ATG4B, ATIC, ATOX1, ATP12A, AURKA, AURKB, AURKC, AVP, AVPR1A, AVPR1B, AVPR2, AZGP1, B4GALT1, BACE1, BACE2, BAD, BAG1, BCAT2, BCL2L1, BDKRB1, BDKRB2, BGLAP, BHMT, BICD1, BIRC7, BLVRB, BMP1, BMP2, BMP6, BRAF, BRS3, BST1, BTK, C1QTNF1, C1R, C1S, C8G, CA12, CA14, CA3, CA4, CA5A, CA6, CA7, CA9, CALM1, CAMKK1, CAPN1, CASP2, CASP6, CASP7, CASP8, CASP9, CASR, CBFB, CBR4, CBS, CCKAR, CCKBR, CCM2L, CCNA1, CCNA2, CCNB1, CCNB2, CCNB3, CCNC, CCND3, CCNE1, CCNE2, CCNH, CCNT1, CCR1, CCR8, CCS, CD1A, CD36, CD38, CD4, CDA, CDC20, CDC25A, CDC25B, CDC42, CDC45, CDH5, CDK1, CDK2, CDK4, CDK5, CDK5R1, CDK6, CDK7, CDK8, CDK9, CDKN3, CES1, CES2, CFB, CFD, CHEK1, CHEK2, CHIT1, CHRM1, CHRM2, CHRM3, CHRM4, CHRM5, CHRNA2, CLDN5, CLEC4M, CLK1, CLK2, CLK4, CLPP, CMA1, CNR2, COMT, CPB1, CPLX2, CPT1A, CPT1B, CRABP2, CREB1, CRHBP, CSF1, CSF1R, CSK, CSNK1A1, CSNK1D, CSNK2A1, CSNK2A2, CTNNBIP1, CTRB1, CTSB, CTSF, CTSG, CTSL, CTSS, CTSV, CXCL8, CYP1A2, CYP21A2, CYP24A1, CYP4F11, CYP4F2, CYP51A1, DAB2, DAO, DAPK1, DCK, DCPS, DCSTAMP, DCXR, DDO, DDR1, DDR2, DDX39B, DDX6, DHCR7, DHFR, DHODH, DNMT3L, DOT1L, DPEP1, DPP4, DPYD, DRD2, DRD3, DRD4, DRD5, DTYMK, DUT, DYRK1A, DYRK1B, DYRK2, DYRK3, DYRK4, EBP, ECE1, EDNRA, EDNRB, EEA1, EGLN1, EHMT2, EIF2AK2, EIF4E, ELANE, ELAVL1, ENPP2, EP300, EPHA1, EPHA4, EPHA5, EPHA6, EPHA7, EPHA8, EPHB1, EPHB3, EPHB4, ERBB2, ERBB4, ERI1, ESR2, ESRRA, ESRRG, F10, F11, F2R, F3, F7, F9, FABP1, FABP3, FABP4, FABP5, FABP6, FABP7, FDFT1, FDPS, FECH, FGA, FGF1, FGFR1, FGFR2, FGFR3, FKBP3, FLT3, FLT4, FNDC5, FNTA, FOLH1, FRK, FUCA1, G6PD, GAA, GABBR1, GABRA1, GABRA2, GABRA3, GABRA4, GABRA5, GABRA6, GABRB2, GABRB3, GABRG2, GALE, GALK1, GAPDH, GAS6, GBA1, GBA2, GC, GCDH, GCK, GGCX, GLI2, GLO1, GLRA1, GLRA2, GLTP, GM2A, GMPR, GMPR2, GNPDA1, GP1BA, GPER1, GPR27, GRB2, GRIN1, GRIN2A, GRIN2B, GRK1, GRK2, GRK6, GRM2, GRM4, GRM5, GSK3A, GSK3B, GSR, GSTA1, GSTA3, GSTM2, GSTO1, GSTT2, GSTZ1, GUSB, HACD1, HADH, HAGH, HASPIN, HCAR1, HCK, HCRT, HCRTR1, HCRTR2, HDAC1, HDAC2, HDAC3, HDAC6, HDAC8, HEG1, HEXB, HIF1A, HINT1, HK1, HK2, HMGCR, HNF1B, HPD, HPN, HRH3, HSD17B1, HSP90AB1, HSPA5, HSPA8, HTN1, HTR1A, HTR1B, HTR1D, HTR2A, HTR2B, HTR2C, HTR3B, HTR3C, HTR3D, HTR3E, HTR4, HTR5A, HTR6, IDO2, IGF1, IGF1R, IMPA1, INS, IRAK4, ITGAV, ITGB3, ITGB6, ITK, ITPKA, IVD, JAK1, JAK3, JUN, JUP, KAT2B, KCND3, KCNH2, KCNJ11, KCNJ3, KCNJ5, KCNJ6, KCNK3, KCNK4, KCNK9, KCNMA1, KDM2A, KDM4A, KDM4B, KDM4C, KDM4E, KDM5A, KDM5B, KDM5C, KIF11, KISS1R, KIT, KMT5A, LCK, LCN2, LDHA, LDHB, LEF1, LGALS1, LGALS7, LGALS7B, LGALS8, LILRB1, LIMK1, LTB4R, MAFB, MAFF, MAN1B1, MANBA, MAOA, MAOB, MAP2, MAP3K10, MAP3K11, MAP3K12, MAP3K14, MAP3K9, MAPK10, MAPK11, MAPK3, MAPK8, MAPK9, MAPKAPK2, MAPT, MAS1, MBD2, MC1R, MC3R, MC4R, MC5R, MCL1, MDM4, MECOM, MECP2, MED1, METAP2, METRNL, MGLL, MLNR, MME, MMP13, MMP14, MMP15, MMP16, MMP8, MNAT1, MPG, MTAP, MTHFD1, MTNR1A, MTNR1B, NAE1, NAPRT, NCK1, NCK2, NCKAP1, NCOA2, NCS1, NCSTN, NDRG2, NDST1, NEUROD2, NGFR, NISCH, NKX3-1, NMBR, NME2, NMNAT1, NMNAT3, NMUR2, NNT, NOS1, NOX4, NPC1L1, NPY1R, NPY5R, NQO2, NR1H3, NR1I3, NR3C1, NR3C2, NRAS, NRL, NT5M, NTRK1, NTSR1, NUDT9, OAT, OGA, OPRD1, OPRM1, OTC, OXT, OXTR, P2RX3, P2RX7, P4HTM, PABPC1, PAK5, PAK6, PAPSS1, PARP1, PARP2, PAX2, PCK1, PCTP, PDCD4, PDE10A, PDE3B, PDE4B, PDE4D, PDE5A, PDGFRA, PDK1, PDK2, PDPK1, PFKFB3, PGF, PGR, PIGM, PIK3CA, PIK3CD, PIK3R1, PIM1, PIM2, PIM3, PIMREG, PIN1, PIP4K2C, PITPNA, PKD2, PKIA, PLA2G10, PLA2R1, PLAT, PLAUR, PLCG1, PLEKHA4, PLG, PLK1, PLK4, PMS2, PNMT, PNP, PNPO, POLA1, POLB, PPARD, PPCDC, PPIA, PPME1, PPP1CA, PPP1CC, PPP1R15A, PPP1R1B, PPP1R9B, PPP5C, PRDM16, PREP, PRG4, PRKACA, PRKCA, PRKCD, PRKCE, PRKCG, PRKCH, PRKCZ, PROC, PROCR, PROS1, PROZ, PRSS1, PSAP, PSEN1, PSEN2, PSENEN, PSMB5, PSMB9, PTGER2, PTGER3, PTGES, PTGFR, PTGIR, PTGIS, PTK2, PTPN1, PTPN13, PTPN6, PTPRF, PYGL, PYGM, QPCT, QTRT1, RAB5A, RAB9A, RAC2, RAD1, RAD52, RAF1, RAN, RAP2A, RARA, RARB, RARG, RCE1, REN, RET, RFK, RGCC, RHEB, RHOA, RNASE2, RNASE3, RNASE4, RNASEH1, RND3, RORA, RPS6KA2, RPS6KA3, RXFP4, RXRA, RXRB, S1PR2, SCD, SCN2A, SCN5A, SCN9A, SDC4, SDS, SELP, SERPINA1, SERPINB7, SERPINF2, SETD7, SHH, SIGMAR1, SIK1, SIPA1, SIRT1, SIRT5, SLC10A1, SLC22A12, SLC22A6, SLC38A3, SLC5A1, SLC5A11, SLC5A2, SLC5A4, SLC6A18, SLC6A19, SLC6A2, SLC6A3, SLC7A11, SMARCA2, SNCA, SOD1, SOD3, SORT1, SOX9, SPACA3, SPAG1, SPI1, SPR, SPRY1, SPRY2, SPX, SQLE, SRC, SRD5A1, SRD5A2, SREBF2, SRM, SSTR1, SSTR2, SSTR4, ST3GAL1, ST6GAL1, STATH, STK17B, STK33, STK38L, STS, SULT1A1, SULT1E1, SULT2A1, SULT2B1, SYK, TACR3, TAP1, TBXAS1, TDO2, TDP1, TEK, TFAP2C, TFPI, TGM3, THRB, TK1, TMBIM6, TNK2, TNKS, TNKS2, TNNC1, TNNI3, TNNT2, TOP1, TOP2A, TOX3, TPH1, TRAPPC3, TRDMT1, TRIM24, TRPA1, TRPC6, TSPO, TTPA, TTR, TUBB1, TUBB3, TYMP, TYMS, TYR, TYRP1, UAP1, UBIAD1, UCK2, UGT2B7, UGT3A2, UHRF1, UMPS, UPP1, UTS2, UTS2R, VCP, VDAC2, VKORC1, VKORC1L1, WAS, WEE1, WLS, WNT3A, WNT4, WNT5A, WT1, XIAP, YARS1, YWHAG, ZAP70

Column: 41598_2020_71030_MOESM7_ESM.xlsx-Sheet1-ABCB11
Caption: BDCA4 + DC (69 targets), and CD19 + BC (52 targets) (Supplementary Table S5, **S6**)  Supplementary Table 6
Genes (168): ABCB1, ABCC4, ABCG2, ACE, ACP1, ADORA3, ADRA2A, AHR, AKR1B10, ALOX5, ALPI, ANXA1, ARSA, BAX, BCHE, BCL2, BCL2A1, BMP7, BRAF, CA1, CA2, CASP1, CASP3, CBR1, CCL5, CCND1, CCR5, CD209, CD47, CFTR, CHEK1, CHUK, CRHR1, CTSK, CXCR2, CYP1B1, CYP27B1, CYP2A6, CYP2C19, CYP2C8, DNMT3A, EGFR, EGR1, EPHA2, EPHB2, ERAP1, ERN1, ESR1, F2, FADS1, FCAR, FGF2, FGR, FHIT, FLT1, GLB1, GLI1, GPBAR1, GPR35, GSTM1, GSTP1, HGF, HMOX1, HNF4G, HNMT, HPRT1, HRAS, HSD11B1, HSD11B2, HSD17B2, HSP90AA1, HTR3A, HTR7, ICAM1, ICAM2, IDO1, IFNG, IKBKB, IL2, IL6, IMPDH2, INSR, ISG20, JAK2, KAT2A, KDR, LGALS3, LGALS4, LGALS9, LRRK2, MAF, MAP3K8, MAPK1, MAPK14, MC2R, MDM2, MET, MGP, MIF, MMP1, MMP12, MMP2, MMP3, MMP7, MMP9, MPO, MTOR, NAMPT, NOS2, NOS3, NPEPPS, NQO1, NR1H2, NR1H4, NR1I2, NR3C1, P2RY14, P4HB, PADI4, PAK1, PDGFRB, PLA2G2A, PLA2G7, PLAU, PON1, PPARA, PRKCB, PRKCQ, PTGDR, PTGER1, PTGER4, PTGS1, PTGS2, PTPN11, PTPN2, PTPRC, PTPRS, RAC1, RAD51, RELA, RORC, SERPINA6, SHBG, SLC10A2, SLC28A2, SLC28A3, SLC29A1, SLC6A4, SLC9A1, SOD2, ST14, STAT1, TACR1, TERT, TGFB1, TGFB2, TGM2, TLR7, TNF, TNFSF15, TP53, TREM1, TRPV1, VDR, VEGFA, WARS2, WNT11, XDH

Column: 41598_2020_71030_MOESM6_ESM.xlsx-Sheet1-targets
Caption: targets, BDCA4 + DC (69 targets), and CD19 + BC (52 targets) (Supplementary Table **S5**)  Supplementary Table 5
Genes (169): ABCB1, ABCB11, ABCC4, ABCG2, ACE, ACP1, ADORA3, ADRA2A, AHR, AKR1B10, ALOX5, ALPI, ANXA1, ARSA, BAX, BCHE, BCL2, BCL2A1, BMP7, BRAF, CA1, CA2, CASP1, CASP3, CBR1, CCL5, CCND1, CCR5, CD209, CD47, CFTR, CHEK1, CHUK, CRHR1, CTSK, CXCR2, CYP1B1, CYP27B1, CYP2A6, CYP2C19, CYP2C8, DNMT3A, EGFR, EGR1, EPHA2, EPHB2, ERAP1, ERN1, ESR1, F2, FADS1, FCAR, FGF2, FGR, FHIT, FLT1, GLB1, GLI1, GPBAR1, GPR35, GSTM1, GSTP1, HGF, HMOX1, HNF4G, HNMT, HPRT1, HRAS, HSD11B1, HSD11B2, HSD17B2, HSP90AA1, HTR3A, HTR7, ICAM1, ICAM2, IDO1, IFNG, IKBKB, IL2, IL6, IMPDH2, INSR, ISG20, JAK2, KAT2A, KDR, LGALS3, LGALS4, LGALS9, LRRK2, MAF, MAP3K8, MAPK1, MAPK14, MC2R, MDM2, MET, MGP, MIF, MMP1, MMP12, MMP2, MMP3, MMP7, MMP9, MPO, MTOR, NAMPT, NOS2, NOS3, NPEPPS, NQO1, NR1H2, NR1H4, NR1I2, NR3C1, P2RY14, P4HB, PADI4, PAK1, PDGFRB, PLA2G2A, PLA2G7, PLAU, PON1, PPARA, PRKCB, PRKCQ, PTGDR, PTGER1, PTGER4, PTGS1, PTGS2, PTPN11, PTPN2, PTPRC, PTPRS, RAC1, RAD51, RELA, RORC, SERPINA6, SHBG, SLC10A2, SLC28A2, SLC28A3, SLC29A1, SLC6A4, SLC9A1, SOD2, ST14, STAT1, TACR1, TERT, TGFB1, TGFB2, TGM2, TLR7, TNF, TNFSF15, TP53, TREM1, TRPV1, VDR, VEGFA, WARS2, WNT11, XDH

Column: 41598_2020_71030_MOESM4_ESM.xlsx-Sheet1-DBNL
Caption: results to eliminate duplicates, resulting in the identification of 913 disease targets (Supplementary Table **S3**)  Supplementary Table 3
Genes (841): ABCB6, ABCC2, ABCC5, ACACA, ACAD8, ACAT2, ACKR1, ACSF2, ACSL1, ACTA1, ACTA2, ADAD1, ADCY3, ADCY7, ADGRL2, ADM, AFTPH, AHSA1, AICDA, AIM2, AIMP2, ALB, ALDOB, AMACR, AMZ1, ANKRD22, ANKRD55, ANTXR2, AOC1, AOX1, APBA1, APC, APCDD1, APEH, APEX1, APLNR, APOA4, APOE, APOH, AQP8, AQP9, ARHGDIA, ARHGEF28, ARHGEF6, ARPC2, ARRB2, ASAP2, ASMT, ATG16L1, ATN1, ATOH1, ATP4A, ATXN2L, B2M, B3GAT1, BACH2, BAHD1, BANK1, BCL3, BEST2, BEST4, BIN1, BIRC2, BIRC3, BLTP1, BMAL2, BMS1, BPI, BRINP3, BRWD1, BSN, BTNL2, BUB1B, C17orf67, CADM1, CALCA, CALHM6, CAMK2A, CARD8, CARD9, CAT, CATSPERB, CAVIN3, CBFA2T3, CBLL2, CCDC3, CCHCR1, CCL11, CCL18, CCL2, CCL20, CCL21, CCL22, CCL24, CCL25, CCL26, CCL3, CCL4, CCL4L1, CCL4L2, CCL8, CCN2, CCN4, CCNDBP1, CCNY, CCR3, CCR6, CCR7, CCR9, CD14, CD160, CD163, CD19, CD2, CD226, CD24, CD27, CD28, CD33, CD34, CD40, CD40LG, CD44, CD55, CD6, CD68, CD69, CD74, CD80, CD86, CDH1, CDH11, CDH13, CDH3, CDHR1, CDK2AP2, CDKAL1, CDKN1A, CDKN2A, CDX2, CEACAM5, CEACAM6, CELSR3, CEP43, CFB, CFLAR, CH25H, CHAD, CHGA, CHI3L1, CHI3L2, CHP1, CHP2, CHRDL2, CHST11, CHST15, CHST2, CIT, CLCN2, CLDN1, CLDN18, CLDN2, CLDN4, CLDN7, CLEC16A, CLEC7A, CLU, CMC1, COMMD1, CORIN, CR1, CRB1, CREM, CRH, CRHR2, CRK, CRNKL1, CRP, CRYZ, CSF2RA, CSF3R, CSRP2, CTLA4, CTNNB1, CTNNBL1, CTSE, CTSH, CUZD1, CX3CL1, CX3CR1, CXCL1, CXCL10, CXCL12, CXCL13, CXCL16, CXCL5, CXCL6, CXCL8, CXCR3, CXCR4, CXCR6, CYP26B1, CYP2B6, CYP2D6, CYP2E1, CYP3A4, CYP3A5, CYP3A7, CYP4A11, DAP, DCC, DCN, DDX39A, DEFA5, DEFA6, DEFB1, DEFB103A, DEFB103B, DEFB104A, DEFB104B, DEFB4A, DEFB4B, DENND1B, DENND5A, DHRS11, DHX16, DLG5, DMBT1, DNAH8, DNAI4, DNM2, DPH5, DPT, DRAM1, DSG2, DUOX2, DUOXA2, DUSP1, DUSP16, DUSP29, E2F4, EBI3, ECM1, EED, EFNA1, EGF, EGLN3, EGR2, ELF3, ENG, ENO1, ENTPD1, ENTPD5, ERAP2, ETNK1, ETS1, EVI2A, EVI2B, EYA4, F11R, F2RL1, F5, FAAH, FABP2, FAS, FASN, FBN1, FBXO6, FCGR2A, FCGR3A, FCGR3B, FCRL5, FERMT1, FERMT2, FGF7, FHL2, FIBIN, FIBP, FJX1, FKBP5, FLNB, FMO4, FNBP1, FNDC3A, FOS, FOXO3, FOXP3, FPR2, FUT2, FUT3, FZD1, FZD3, FZD4, FZD5, G0S2, GAL3ST2, GALM, GAS7, GBP5, GCKR, GDE1, GH1, GHRL, GHSR, GLIPR1, GNA12, GNAO1, GORASP1, GP2, GPR12, GPR18, GPR183, GPR55, GPR65, GPX7, GRAP2, GREM1, GSDMB, GSTK1, GSTT1, GUCA2A, GUCA2B, GZMA, GZMB, H1-0, H2AX, HAPLN3, HAVCR2, HDAC11, HDAC7, HERC2, HES1, HHIP, HIC1, HIPK1, HLA-A, HLA-B, HLA-DQB1, HLA-DQB2, HLA-DRA, HLA-DRB1, HLA-DRB3, HLA-G, HMGB1, HMGCS2, HNF4A, HPGD, HPGDS, HRH2, HSD3B1, HSF2, HSP90B1, HSPA1A, HSPA1B, HSPA1L, HSPA2, HSPA4, HTRA1, IAPP, ICOSLG, IDH1, IDUA, IFIH1, IFIT3, IFITM2, IFNA1, IFNA13, IFNGR2, IGF2, IKBIP, IKZF1, IL10, IL10RA, IL10RB, IL11, IL12B, IL13, IL13RA2, IL15, IL15RA, IL16, IL17A, IL17B, IL17C, IL17D, IL17F, IL17RD, IL17REL, IL18, IL18R1, IL18RAP, IL19, IL1A, IL1B, IL1R1, IL1R2, IL1RN, IL20, IL21, IL22, IL23A, IL23R, IL24, IL26, IL27, IL2RA, IL3, IL33, IL33R, IL37, IL4, IL4R, IL5, IL6R, IL7, IL7R, IL9, IMPDH1, INS-IGF2, INSL5, INTS11, IRAK1, IRAK2, IRAK3, IRF1, IRF4, IRF5, IRGM, ISYNA1, ITGA4, ITGAE, ITGAL, ITGAM, ITGAX, ITGB1, ITGB7, ITPA, JAZF1, KCNA3, KCNN1, KEAP1, KIF21B, KLK1, KMO, KNG1, KRAS, KRT12, KRT20, KRT6B, KRT7, KRT8, KSR1, LACC1, LAIR1, LAMB1, LAMC2, LAMTOR2, LAX1, LCN2, LCP1, LCT, LDAH, LDHD, LEP, LEPR, LGALS14, LHFPL6, LILRB4, LINC02210-CRHR1, LITAF, LOC102723407, LOC105379528, LOXL1, LPAR6, LPL, LRG1, LRP5, LRP6, LSP1, LTA, LTBP2, LTF, LUM, LURAP1L, LYN, LYRM4, LYVE1, LYZ, MAD2L1, MADCAM1, MAGEC2, MAGI2, MAGT1, MAML2, MAP2K2, MAP2K7, MASP2, MAST3, MBL2, MEFV, MEP1A, MEPE, MGAT5, MGMT, MIB1, MICA, MICB, MIP, MKNK2, MLH1, MLN, MMP10, MNDA, MPIG6B, MPZ, MR1, MSH2, MSH5, MSI1, MST1, MST1R, MT-CO1, MT-CO2, MT1G, MT1M, MTHFR, MTR, MUC12, MUC13, MUC2, MUC20, MUC3A, MUC4, MUL1, MXI1, MYD88, MYDGF, MYEOV, MYO9B, MYOD1, MYRF, NAAA, NAT1, NAT2, NCAPD3, NCF2, NCKIPSD, NDFIP1, NEDD9, NELL1, NFATC1, NFATC2, NFE2L2, NFIL3, NFKB1, NFKB2, NFKBIA, NFKBIL1, NGF, NKX2-3, NLRP3, NNMT, NOD1, NOD2, NOTCH1, NOX1, NPL, NPSR1, NR0B1, NR0B2, NR1D2, NR4A1, NR5A2, NT5E, NTF3, NTN1, NXF1, NXPE1, ODC1, OLFM4, OLFML2B, OR10A4, ORMDL3, OSMR, OTUD3, P2RY13, PAEP, PANX1, PANX2, PAQR5, PARD3, PARK7, PAX5, PBLD, PCDH17, PDCD1, PDPN, PDZK1IP1, PECAM1, PER3, PGA5, PGD, PHLPP2, PI3, PKIG, PLA2G6, PLAAT4, PLB1, PLCG2, PLCL1, PLK2, PMP22, PNKD, PNLIPRP2, POLDIP2, POP5, POP7, PPAT, PPP2R3C, PRAP1, PRDM1, PRKN, PROCR, PROK2, PROM1, PROSER1, PRRC2A, PRRX1, PRTN3, PSD, PSMG1, PTGDS, PTPN22, PUS10, RABGEF1, RAG2, RAP1A, RARRES2, RASGRP1, RASSF1, RBM45, REEP6, REG4, REL, RGS1, RGS14, RGS18, RGS5, RIC8B, RIGI, RILPL2, RIPK2, RNF128, RNF186, RNF19A, RPLP2, RPP14, RPS6KB1, RRM2B, RTF1, RUNX3, S100A1, S100A12, S100A7, S100A8, S100A9, S100B, S1PR1, SAA1, SACS, SAFB, SAT1, SBNO2, SCN10A, SCNN1B, SCNN1G, SCYL1, SDC1, SELE, SELENBP1, SELL, SEMA6D, SERPINA1, SERPINC1, SERPINE1, SERPINF1, SERPINH1, SETD1A, SF3B6, SFMBT1, SFRP1, SFRP2, SFTPD, SGMS1, SGSM3, SH2B3, SHCBP1, SIRAL2, SKAP2, SLAMF1, SLAMF6, SLAMF7, SLAMF8, SLC11A1, SLC11A2, SLC12A9, SLC15A1, SLC16A1, SLC22A23, SLC22A4, SLC22A5, SLC22A8, SLC23A1, SLC26A3, SLC29A2, SLC3A2, SLC44A4, SLC52A1, SLC5A8, SLC68A1, SLC6A14, SLC9A3, SLC9A8, SLCO1A2, SLCO6A1, SLFN11, SLPI, SLURP1, SMAD3, SMAD5, SMO, SMOX, SOCS1, SOCS3, SOX2, SP140, SPHK1, SPMIP7, SPP1, SRGN, SST, STAT3, STAT4, STAT5A, STAT6, STUB1, STX2, SUB1, SUOX, SYT1, SYT11, TAC1, TACR2, TBC1D24, TBC1D9, TBPL1, TCF4, TCF7L2, TCN2, TERF2, TERF2IP, TET2, TFF1, TFF2, TFF3, TG, TGFA, TGFB3, TGFBR2, THADA, THY1, TIGAR, TIMP1, TLR1, TLR2, TLR3, TLR4, TLR5, TLR6, TMBIM1, TMED6, TMEM63C, TMT1B, TNFAIP3, TNFRSF11A, TNFRSF14, TNFRSF17, TNFRSF1A, TNFRSF1B, TNFRSF6B, TNFRSF9, TNFSF13B, TOLLIP, TOM1, TPD52L1, TPM3, TPMT, TRAF3IP2, TRAIP, TRHDE, TRIM22, TSLP, TSPAN14, TUFM, TUSC3, TWIST1, TXNIP, TYK2, UBAC2, UBASH3A, UBE2L3, UBE2L6, UBE4A, UGT1A1, UGT1A7, UQCR10, USO1, USP12, USP14, VCAM1, VCAN, VIP, VIPR1, VNN1, WNK1, WSCD1, XBP1, XRCC1, XRCC3, YBX2, YDJC, YWHAZ, ZC3H12A, ZFP90, ZG16B, ZGPAT, ZMIZ1, ZNF300, ZNF365, ZNF831, ZPBP2

Column: 41598_2020_71030_MOESM5_ESM.xlsx-Sheet1-MMP2
Caption: Supplementary Table 4
Genes (183): ABCB1, ABCB11, ABCC4, ABCG2, ACE, ACP1, ADORA3, ADRA2A, AHR, AKR1B10, ALOX5, ALPI, ANXA1, ARSA, BAX, BCHE, BCL2, BCL2A1, BMP7, BRAF, CA1, CA2, CASP1, CASP3, CBR1, CCL5, CCND1, CCR5, CD209, CD47, CFTR, CHEK1, CHUK, CNR1, CRHR1, CTSK, CXCR1, CXCR2, CYP11A1, CYP11B1, CYP11B2, CYP17A1, CYP19A1, CYP1A1, CYP1B1, CYP27B1, CYP2A6, CYP2C19, CYP2C8, DNMT3A, EGFR, EGR1, EPHA2, EPHB2, ERAP1, ERN1, ESR1, F2, FADS1, FCAR, FGF2, FGR, FHIT, FLT1, GLB1, GLI1, GPBAR1, GPR35, GPR84, GSTM1, GSTP1, HGF, HMOX1, HNF4G, HNMT, HPRT1, HRAS, HSD11B1, HSD11B2, HSD17B2, HSP90AA1, HTR3A, HTR7, ICAM1, ICAM2, IDO1, IFNG, IKBKB, IL2, IL34, IL6, IMPDH2, INSR, ISG20, JAK2, KAT2A, KDR, LGALS3, LGALS4, LGALS9, LRRK2, MAF, MAP3K8, MAPK1, MAPK14, MC2R, MDM2, MET, MGP, MIF, MMP1, MMP12, MMP3, MMP7, MMP9, MPO, MTOR, NAMPT, NOS2, NOS3, NPEPPS, NQO1, NR1H2, NR1H4, NR1I2, NR3C1, P2RY14, P4HB, PADI4, PAK1, PDGFRB, PLA2G1B, PLA2G2A, PLA2G7, PLAU, PON1, PPARA, PPARG, PRKCB, PRKCQ, PTGDR, PTGER1, PTGER4, PTGS1, PTGS2, PTPN11, PTPN2, PTPRC, PTPRS, RAC1, RAD51, REG1A, RELA, RORC, SEC14L2, SERPINA6, SHBG, SLC10A2, SLC28A2, SLC28A3, SLC29A1, SLC6A4, SLC9A1, SOD2, ST14, STAT1, TACR1, TERT, TGFB1, TGFB2, TGM2, TLR7, TLR9, TNF, TNFSF15, TP53, TREM1, TRPV1, VDR, VEGFA, WARS1, WNT11, XDH
